Paper: PMC2739854
Gene lists read by software from the paper's tables and supplementary files (Rummagene). Names were converted to human gene symbols, whatever the organism studied; row order is not kept.

Column: 1471-2334-9-125.nxml--Gene_Symbol
Caption: In early versus advanced HCV comparison, 2**3**  List of differentially expressed cell cycle genes >2 fold in advanced HCV relative to early HCVCell proliferation genesCCND1CCND2CDK2CDK inhibitorsCDKN2BCDKN3CDKN1BG2/M checkpoint geneKPNA2HERC5DNA damage response genesATRRAD1HUS1RAD17RPA3*TP53Mitotic checkpoint regulatorsMAD2L1CDC34Cell cycle regulationCCNHCDK8CCNG2CKS2CUL1TFDP2CCNT1
Genes (21): BCL2, CCNE1, CCNG2, CDC16, CDC34, CDKN1A, CDKN1B, CHEK1, CKS1B, DNM2, GADD45A, HERC5, HUS1, KNTC1, KPNA2, MAD2L1, MCM2, MCM3, MCM5, RBBP8, UBA1

Column: 1471-2334-9-125.nxml--Gene_symbol
Genes (22): ATR, CCND1, CCND2, CCNG2, CCNH, CCNT1, CDC34, CDK2, CDK8, CDKN1B, CDKN2B, CDKN3, CKS2, CUL1, HERC5, HUS1, KPNA2, MAD2L1, RAD1, RAD17, RPA3, TFDP2
